Paper: PMC3818332
Source: Rummagene, which extracts columns of genes from supplementary tables. Genes are given as human symbols even where the study used another organism, and not in the table's order.

Column: v1.xml-Table_1-Factors
Genes (13): SPP1 BDNF LIF ICAM1 SAA1 TGFB1 CXCL12 TNFRSF11B VEGFA HGF IL6 CSF1 CCL22

Column: v1.xml-Table_3-Symbol
Genes (22): SPMIP4 EYA4 PLBD1 TEK FAM167A IRAK3 ARHGAP28 ARHGAP29 SCN9A EDN2 KLF8 RUNX2 NDFIP2 RDH10 SYNDIG1 BACH2 RNF144B DCSTAMP AK5 CCN4 GCA ADAMTS9
